Paper: PMC6925644
Gene lists read by software from the paper's tables and supplementary files (Rummagene). Names were converted to human gene symbols, whatever the organism studied; row order is not kept.

Column: v1.xml-Table_1-Gene
Genes (19): CACNA1S, CFTR, CYP2B6, CYP2C19, CYP2C9, CYP2D6, CYP3A5, CYP4F2, DPYD, G6PD, HLA-A, HLA-B, IFNL3, NUDT15, RYR1, SLCO1B1, TPMT, UGT1A1, VKORC1
